Source: Rummagene, which extracts columns of genes from supplementary tables. Genes are given as human symbols even where the study used another organism, and not in the table's order.

Genes (10): ALPL, CD55, ANPEP, SERPINB7, C5, C7, SOD2, KLK13, BLMH, C3
Column: jaa-17-449.nxml-Table_2-Gene_Names

Paper: PMC11104442
